Paper: PMC9810723 (part 1 of 2)
Source: Rummagene, which extracts columns of genes from supplementary tables. Genes are given as human symbols even where the study used another organism, and not in the table's order.

Column: 41467_2022_35700_MOESM9_ESM.xlsx-Figure_6-Unnamed_1; 41467_2022_35700_MOESM9_ESM.xlsx-FigureS8-Unnamed_26; 41467_2022_Article_35700.pdf-12-Unnamed_0
Genes (5): MPP2 MPP4 PALS1 MPP3 FUT1

Column: 41467_2022_35700_MOESM6_ESM.xlsx-HSC-gene
Caption: Supplementary Data 3
Genes (669): CDKN1C RNMT RPL3 ERP29 FXR1 SCD5 B2M STMN1 TECR RAB24 TMBIM4 MPHOSPH8 YPEL3 ATP6V0B ELOB PFDN1 FCGRT LMO2 GTF2B H2AC20 ATP6V1E1 ATP5MG AP2A2 SYNCRIP MT-CO1 SREK1 WDR45B ARF5 PFN1 CTNNA1 NDUFA12 SNRPC PHIP POLR2H WASHC3 HINT2 ASAP1 CHD3 SELENOK ESF1 DDX46 NSA2 TSC22D4 TVP23B EEF1A1 ENG HINT1 CHD2 MT-CO3 MYL12A ASCC1 B9D2 DDX1 EFR3A STIP1 RB1CC1 MPHOSPH10 YWHAB PSMA1 RNF220 OTULIN CHRAC1 ANTKMT RPS23 GOLPH3L LRRFIP1 IGFBP4 CD52 MECOM ARL6IP4 RRBP1 NDUFS6 FYRD1 SEPTIN1 UBE2A MCM7 PABPN1 CNOT3 PRTN3 TSC22D3 MEA1 VDAC2 CNOT4 PPIA NRGN CD9 PFDN2 CETN3 H3-3A SNRNP27 KRCC1 ERN1 NKX2-3 ATP5MK NUDCD3 YIPF4 POR HK2 AP1B1 LSM14A PSMA5 ELK3 LSM1 MIF RPL35 GPBP1 PHF14 ESCO1 MT-ND4L ITIH5 RPL6 ARF4 DHX15 CDK2AP2 RPS28 RPS3 BTF3 IST1 DNAJC3 PSMC3 LARS2 BAZ1B SMARCD1 RTF2 SERBP1 UQCRC2 DCTN1 RPL41 ETFB HDGFL3 PSMB6 LGALS9 FYB1 FBXL14 RPL4 ARHGEF1 NDUFA2 PDZK1IP1 HIKESHI UHRF2 LAMTOR4 DIAPH2 HSCB SNRPG CELF2 SWT1 PLCG2 JUND FLOT1 SURF6 ROMO1 EEF1B2 FKBP5 ETHE1 RFC3 ANXA1 GNPNAT1 MACO1 ADRB2 MSI2 MARCKSL1 ASH1L RPL9 ITSN1 SUSD1 CAPNS1 HSPA5 PDAP1 SCAND1 PAIP2B SNW1 UQCR10 HNRNPA0 ARRB1 DNAJB6 RPL13 PYCR2 LY6S ELAVL1 ARPP19 YWHAE SNX10 SAMSN1 NFE2L2 TBCA FIS1 PHACTR4 PSMC1 GATAD2A SLC25A39 LAMTOR3 PTMS NCOR1 EAPP BTF3L4 RCN3 RAB8B BOLA2 DPM3 CEBPB MYBBP1A PRDX3 MYCT1 MRPL12 SKP1 RGS18 ABCF1 RPL36 CITED2 ITM2B NFKBIA JAK1 ARHGDIA TNFAIP2 NTAN1 TSPAN13 ATP5MF OXR1 CIRSR SLC6A6 EBNA1BP2 COPS9 PSMD4 ARPC3 PSME1 NIFK CTSC ATP5ME CYB5A SLC38A2 RPL22L1 LUC7L3 POLR2I PGRMC2 RBM22 OST4 MT-ATP6 OAZ1 PCBP2 MT-ND4 EZH1 MRPS21 RBM28 SRP9 TOMM20 SPINT2 DSTN ZBTB20 HNRNPF SND1 ZNHIT1 MT-ATP8 GTPBP4 SUCLG1 TIA1 COPE CTSS CHMP4B HMG20B LGALS1 NDUFB7 MRPL30 ANKRD10 ZC3H14 PNISR CDK5RAP3 TMED2 PIK3IP1 ARID5A BZW2 VARS1 PARK7 CSRP2 ARGLU1 UNC50 PSMB2 LST1 HDGF PUF60 NDUFC1 PKN2 ADD1 ARF1 UQCRC1 UBE2M SF3A2 OGT RAP1A SEC61G CYBA ISCU PDCD6 WDR43 BTG2 KTI12 DTX3L IER5 UCP2 TUT4 AEBP2 HDLBP RBBP7 VASP CLTC RPSA PRELID1 SRGN RPS24 HNRNPL AKR1A1 MIA2 HSP90B1 CREB5 RPL10 SF3A1 TMSB4X SNRPD3 RPS17 MINDY1 COQ2 AKAP9 LYN RPL38 RNPS1 NIP7 EGR1 ROCK2 S100A6 COL4A1 POLR1F RSF1 HPRT1 AUP1 TRA2A CD47 RPS29 HNRNPD PDCD11 NDUFS7 GABARAP CERS2 RPL37 CHCHD7 SHISA5 CTSB CTSD EWSR1 ERH HNRNPDL PPP1R11 SOD2 STUB1 R3HDM1 NMT1 DNAJA1 NDUFA13 MESD BCAS2 CCT3 ATP5MC3 UBL5 HMOX2 GPS2 TNFRSF13B MRPL28 CTSL UQCRQ RPL10A SMIM14 RPS27 MSRB2 TMEM59 DEK SELENOW HNRNPR MT-CO2 CSNK1G2 TMEM176A EIF3K RPS25 PLAC8 GNB2 ALYREF AQR TRPC4AP TMEM160 PEX3 MGAT2 MYH9 TSFM FUS PEX7 TNRC6A NAGK NMI PPIL2 SUB1 CBX1 HSPA8 RHEB PHPT1 DDX5 DYNC1I2 MPC2 SLC25A3 RPN1 PIGP NDUFB3 IRF7 FLNA SKIC8 USP8 TFPI COX6B1 TRPC6 SHKBP1 HNRNPH1 VLDLR SLC25A5 DYNLL1 PKM SPG7 EIF3E CUX1 INO80B CRELD2 NDUFA5 TUBA1B PTPN18 NDUFV3 RPL5 IRF2BP2 EIF3H EIF3I GNAS PPP1R15A MORF4L1 TYSND1 ALDOA IFITM2 ST13 MTFR1L ESD RPL37A TPM3 MTDH RPL17 MAN1A2 UBB VCP NFAT5 CAPZB LEPROTL1 VAMP8 RPS18 IFI35 SNRNP40 WAPL SUMO2 KIF2A RPL18A RPL12 SLFN5 CALM2 PPP4R3B COX8A ANP32B ATP11B RSU1 FUBP1 COX16 PTS SMARCB1 MBD3 DAD1 NPM1 PET100 PHAX RPS21 NUDCD2 EDF1 PIGQ TMCO1 TPT1 NUDC SSBP2 RSL24D1 MYL10 ABHD16A CBFA2T3 SLC25A36 HNRNPA2B1 G3BP1 ADGRG1 PURA CDC37 KRIT1 PABPC1 VAMP5 RPS6 CNBP PTEN CRIP1 DPM1 RCC2 FAM174A NUFIP2 MCM3 KLF10 UBE2Q2 AP2S1 TPM1 XBP1 RAB8A BIRC2 PHB2 SERINC3 FKBP1A SPNS2 SPI1 CCT4 RPL8 ORAI1 IFITM1 ARFRP1 CNTLN H4C4 NFE2L1 ANGPT1 H1-4 RAB14 TAP2 SAP18 GAPDH NDUFA3 SELENOF DENND6A NAA38 MAT2B SMN1 WDR75 DNAJC2 CCDC59 UBE2N ANKRA2 CDV3 SELP CDC26 SELENOP SLC35A1 PNN GAR1 SUSD6 COX7B RPL29 TMEM258 RHOG AAMP TIMM44 HCLS1 LIMS1 NEDD8 MARCHF7 PDCD4 DDX41 RAN MAP3K4 EIF4A2 SPTSSA ACTB DDX39B ZMYND8 PSMB9 PTPN12 UPF3B CTCF AP2B1 IK RBM3 SERF2 TXN RNF7 MFGE8 TREML2 RBM38 FAU THBS1 ATP5MC2 MRPS12 ATOX1 FNBP4 CLEC1A H3-3B CD84 HEXIM1 CSNK2A1 IFITM3 EGFL7 LSM8 RSRP1 PPIB MRPL52 RPL23A IRF2BP1 SELENOS DNM1L HNRNPM SNRPF RAB38 LY6E LUC7L2 RTN4 EHMT1 MRPL48 FOXN3 OSBPL8 EIF3M JTB UBE2E1 TRAPPC2L SARAF NDUFA11 CXXC5 KTN1 LMO4 UBA52 CARD19 ACTR3 LLPH SNX3 CYP51A1 RPL7A XPC CDC42SE1 SLCO3A1 SH3BGRL3 GMFG TIMM13 WDR70 HSPH1 HMGB3 PGLS RBM25 PPT1 ABRACL COXFA4 SYF2 TRMT13 RPS26 METAP2 DDX54 RPS19BP1 CRLF3 ATP5F1E JUNB DNM2 RPS7 GLS AHCYL1 ACYP1 DDX21 TCP11L2 PPP1CB CMC1 MT-ND1 UQCR11 TTC14 HNRNPA1 DNMT1

Column: 41467_2022_35700_MOESM6_ESM.xlsx-HSC_MPP1-gene
Caption: Supplementary Data 3
Genes (818): RAD21 MID1 PFDN5 SECISBP2 TMEM59 CD34 DNAJC3 STMN1 SREK1 SF1 RNF6 NDUFA2 CFDP1 HNRNPD BCLAF1 DUT KDM5A PKN2 AGGF1 VPS13A KRIT1 STAG2 TUBA4A CCT4 ADGRL4 ATP5MG EXOSC5 ARHGAP45 EBNA1BP2 SLC2A3 PTPRA TET1 CLTA PRPF40A LMO4 TMEM176A BIRC2 AHSA1 ITIH5 RBBP6 TRIM28 RPL41 YBX1 CD24 MT-CO1 ARHGDIA DNTTIP2 CLIC1 RPL6 FNBP1 SMARCA2 DDX1 DNMT1 VCPIP1 ATP5F1E ATP5F1B JUNB CBX1 JUND CRYZL1 PSMB9 BOLA2 ATP13A2 ANGPT1 TNIK YWHAZ NDUFAB1 CENPF SF3B3 CD81 RNPS1 UBA1 TAOK1 TRMT1L TSC22D1 RSF1 DNAJC2 AIG1 AKR1B10 RTN4 NASP CHD6 PDCD4 ATP9B ELMO1 DCTPP1 MYL6 TSC22D4 CDCA7 UQCRC2 TMED2 MYO18A NCAPD2 ATXN7L3B ZC3H15 RAC2 PPP1R15A PARP14 API5 NDUFA7 NARS1 ATP11B DNAJC19 HMGB2 EP300 MT-ND4L PPP1CC KANSL1 ADIPOR2 FCHO2 CASD1 BOD1L1 PAIP2 IL17RA RHEB ARHGAP18 GRN GPX1 PRTN3 OGT UBE2E3 KLF13 GCC2 AFTPH ANAPC16 MKI67 XPC CBX3 SNX10 CPNE2 IFT20 ARHGEF1 NUFIP2 SPPL2A RFC3 NSA2 DYNC1H1 EHMT1 ARL6IP4 DTNBP1 STK16 RPL35A SARAF EEF1A1 NDUFB9 ARID4A MBNL1 AP2B1 CYLD SWT1 NIPA2 AVL9 PIBF1 METTL23 TKT SELL TPT1 HDLBP TERF1 CPQ SERINC3 TAP2 DDX46 HCFC1 RPN2 ASXL1 SPINT2 STIP1 APPL1 RPL22L1 ZMYM4 NVL RPL9 SCD5 HNRNPC LRIF1 ELF1 PSMA5 DSTYK CNOT3 VARS1 VPS36 DEK TMX3 HNRNPK PNISR COPA TMEM243 RPS12 FUS PNRC1 MAT2A ATXN7L1 RSBN1 USP1 PTOV1 TCEA1 XIAP RPL10 ATP6V0E1 RB1CC1 KANSL1L FUT8 CCNT2 CSDE1 RBM27 PSMD12 COX6B1 RPS14 FNBP4 CDC42SE2 MSH3 ELK4 PSMA7 RIF1 LLPH SMPDL3A RHOH VAMP8 POR FAM111A FAU MCM6 EWSR1 HIRIP3 SEC61A1 ATOX1 SRRM1 TLK2 RPL31 POLA1 ERLEC1 NFKBIA CENPE THUMPD3 UQCR11 CLINT1 IRAG2 TMBIM6 ARHGDIB LUC7L3 IK ELOVL1 ATP5MC2 SNX5 COX6A1 ELOB RHOA GABARAPL1 B2M ATP5PO RPL34 SNRPC HK2 SMG6 FLT3 SERF2 MIF SMDT1 EMB MSI2 RPL17 HSP90B1 SNRPD2 LAPTM4A CEP250 PAG1 RFC1 PPP1CA AKAP9 SUSD1 MYBBP1A BRWD1 PSMB8 DDX17 HMGN1 CREBBP PCMT1 MAT2B RPL36 RPS29 ARIH1 PECAM1 SEC61G RPS7 NPC1 WLS TIA1 SELENOF PIGQ CRLF2 DNAJC1 ZNF106 RPS19 EEF2 SNRPD3 HLF PKM SRM ITM2B NR1I4 NME1 HTRA2 CLTC CALM3 FERMT3 HSPE1 RPL36AL KRR1 NMT1 CUX1 H3-3B PSMB4 LONP2 SRRT HNRNPH1 MORF4L1 PCF11 ANKHD1 ARF1 STRBP COXFA4 EIF3B ACAT1 RSRP1 KANSL3 PTPRC U2AF2 CDC37 N4BP2 UQCR10 SRGN RCSD1 HSP90AA1 TCOF1 SNRPG CCT7 ETV6 CYBA TUBA1B GINS2 MRI1 SNRNP200 TIMM13 RPL11 MT-CO3 ZC3H13 LMO2 EIF3H HNRNPF LMAN2L ITCH RAC1 HNRNPUL2 SAE1 N4BP2L2 MORC3 TTC19 KEAP1 MYSM1 PTEN MAP1LC3B SUCO POLR2F RPL27 RPGRIP1 RCN2 TAX1BP1 PPP6R1 FBL HADHB RPS28 PGLS PSPC1 VDAC1 ANKRD12 RRM1 NDUFB7 ENG STING1 TIMM44 EIF4G3 DTX3 GIT2 NEDD8 SSBP2 PPIB HM13 ARCN1 CAD IKZF2 WDR43 BRD7 FIS1 ATP5MF FYB1 IFITM3 RPS20 NDUFS7 HNRNPR MT-ND4 PLEC MRPL12 TSC22D2 PPIA MAP4K2 SMARCC1 GNAQ GAPDH SRP9 APBB1IP PSMB5 UQCRB METAP2 NFIX SLC75A1 FUBP1 SMARCA4 BABAM2 RPLP1 MRPS17 PNN PCNT PLAC8 PABPC1 ESF1 SLC6A6 SSRP1 IFITM1 RALY IGF1R UBL5 RNF4 CDCA7L JAK1 SOX4 H4C4 UBE2M CCDC12 GPX4 SLC38A2 EIF3F TXLNA PHF3 ASAP1 CTBP1 RANBP1 FNBP1L OCRL U2AF1 TMED9 JAK2 ZFPM1 HNRNPA2B1 PCDH7 UBE3A ARID2 LARS2 H1-5 MAST4 CYFIP1 SLCO3A1 ROMO1 PLCG2 H1-4 IL2RG MAST3 NUCLEOLIN PSME1 SLC18A2 LRRC58 CNTLN ARF5 CD84 CYB5A RPS26 PCMTD2 DDX39B MEF2A COX6C RPL35 RPL26 RPL7A ALDH2 MAN1A2 TMEM50A CDC42EP3 ATP5F1D UQCRH PTPA UQCRQ ACTB ATP5PB TAGLN2 INCENP PURA CALM2 PSMD13 RPL14 ITGA6 MAZ ITGA4 SAMSN1 FOXN3 CUL1 CEP295 IARS2 ATF7IP SMARCB1 TAP1 ADAM10 GRK2 ETFB BEX3 GOT2 TMED5 CCT8 RBM26 TNIP3 PTPN18 DIAPH1 FLNA SPRED1 GPBP1 KTN1 DOCK7 UHRF2 SOD1 EPC2 MT-ND1 UTP3 WDR70 RSBN1L TRIM37 EIF1AX NUP210 TM9SF2 MT-ATP8 CLSPN NSMCE4A TRABD LMNB1 HNRNPA1 USF2 COX5B RPL13 APOE CUTA MCM5 ANP32E MT-CO2 RPS21 ZFP62 DNAJB6 TUBB PSMC3 RBM39 AGPAT5 SMARCA5 H2AZ1 CNOT4 HDAC7 CSNK2A1 RPS27 RNF167 NSD2 TUT4 RSU1 ACADL REST MADD CCNL1 CBX5 AP2A2 SSBP1 LEPROTL1 DNM1L CHD2 ASCC3 RPS18 YWHAE CCND2 STAG1 POLR1D CREBZF RPL3 CREBRF SERBP1 RNF130 BBX CDC50A NAPSA CR1L VCP MAU2 FKBP4 ENSA RPL38 PDGFRB BTBD7 PET100 POMP HSPA5 HSPA9 CRLF3 SMC6 KLF3 TYMS SFR1 HLTF PA2G4 COX8A NAP1L1 PAICS CHD3 MTDH SRPK2 ARHGAP17 CREB1 SELENOS SUMO2 KNL1 RPL13A AKT3 SND1 TRMT1 RPL24 H3-3A TRMT13 COX5A PDHA1 PHF20L1 CEP57L1 NFIC COX7A2 SLC50A1 BRD9 TUBB4B NHP2 TXNIP TFDP2 SEC11A SYNCRIP SET HK1 MPHOSPH8 PPP4C PHF12 RPL37 PHF5A NUDCD3 GPS2 RPL37A GOLM2 EEF1G CCNL2 USP7 LTB CBFA2T3 OGA OTULIN PTGES3 HINT1 EZH2 ICE1 NOP10 STAP1 PDCD11 SKIC8 COX7C HHEX TREML2 MT-ATP6 PHF14 PABPN1 BTF3 ST13 TAF15 LIG1 SSU72 SOD2 KAT6A PPP1R9B PSMG2 MIA2 PDIA6 ABCC1 MCM7 RPL5 MACO1 MRPS9 XRN1 RPS3 DPM3 MAN2B1 NPM1 TTC14 VGLL4 MGAT2 AFF3 ZEB2 RBBP7 TMCO1 SMC1A ZNRF1 ATP6AP2 MPHOSPH10 ARHGAP6 RASAL3 ATAD2 LGALS9 UBA52 RPLP2 CD27 BAZ1B CDK6 UQCRC1 CITED2 SUCLG1 UBXN4 SF3A3 DDX42 NRXN1 GNB2 LAMTOR3 TMF1 JARID2 SMARCAD1 PHACTR2 SELENOI FGFR1OP2 DHX36 ZNHIT6 IKBKB OAZ1 FTH1 BRCA2 SMAD7 CD47 EIF4G1 TPM3 YWHAG GNAS ABCF1 PHGDH NCOR1 SNX6 NUDC UBE2S HNRNPM MLEC ZMYM2 IER3 PTPRE TPST2 HELZ NDUFA3 POLR1A CORO7 PFDN1 RUFY2 CEP70 EGFL7 DNAJC21 PFN1 PIK3IP1 RCHY1 BICD1 WAPL SEC62 TMSB10 CDCA8 DENR UNC93B1 CUL5 SF3B1 MPO RNF213 PSMA1 HELLS TOP2A RPS15 MICOS10 RPLP0 ATP5ME BAG1 ADAMTS10 STAT3 RFX7 ADGRG1 RPL36A ZC3H7A RNPC3 DBI STX5 SPTSSA CDC37L1 PRC1 H2AJ GABPB2 MTCH1 CISD2 GLS GKAP1 CCDC174 CHD9 BRD4 ACADM NDUFB5 NBEAL1 INPP5D PRKACB LARP4 GTPBP4 UBB DDHD2 SESN1 SLC38A1

Column: 41467_2022_35700_MOESM6_ESM.xlsx-MPP2-gene
Caption: Supplementary Data 3
Genes (665): RPL14 UBA52 SHMT2 EXOSC5 IRF2BP2 DDX6 MORF4L1 CAPZB MT-ATP6 CARD19 RPL8 TPR B2M CKS1B UQCC2 GAR1 BCAS2 ITM2B CCDC124 ASH1L NDUFA7 SF3B6 PLAAT3 RPGRIP1 SNX3 CDK2AP2 AP2B1 CELF2 JPT1 FCHSD2 PCNP NUSAP1 MRPL48 UPF3B EBNA1BP2 PARK7 NHP2 TAX1BP1 ACYP1 PSMB5 ATOX1 UBE2M SPINT2 ATP5F1D SYPL1 TOMM22 GPS1 TP53 NDUFB7 RPS19BP1 H4C8 RPS21 RUVBL1 MID1 ARGLU1 PHACTR4 ORC6 PIN1 PCBP2 PSMC3 STRAP EIF3D NCAPH2 RPS23 NFKBIA ANKRD12 HNRNPA1 RPL23A HMGN5 LSM8 SMC4 SLC6A6 METAP2 HNRNPD NELFE MTARC2 RPS28 SLC25A39 MRPS21 TMBIM4 DPM3 ERP29 GLS IGF1R RPS27 ELOB TMED2 UBL5 TUFM CNTLN NIP7 RPL18A FABP5 CCT8 RPL37A H1-5 TUBA1C PLAC8 PHF5A INO80B ATF7IP HDGFL3 MBD2 EEF1D BOLA2 PTEN RPS6 PDCD4 NAA38 SNRPG B9D2 AURKB SNW1 ATRX NARS1 ELOC POLR2D H2BC14 CUTA DNM1L CDCA7 NDUFA5 PHF14 ANKRA2 PLGRKT PTPN6 SNRPD3 PFDN2 UBB RPL13 SERBP1 PUF60 CRLF3 SNRNP40 EIF4A2 RACGAP1 ST13 MT-ND4 PTPN18 SMC2 TPT1 ETFB NDUFA13 DNAJC2 SMARCB1 WDR43 STUB1 EIF4A3 LIG1 IDH3G IFITM2 RPL38 RSL24D1 ZBTB20 RPL10A DDX41 PPP1CB RPS24 POR ATP5F1E CD34 PDAP1 RHOA CNOT6L CNBP SLC25A5 PGLS ATP11B TUT4 LMO4 RBM33 TNRC6B UBE2E1 FLNA UHRF1 KRIT1 CERS2 CCDC34 TMEM147 FXR1 ABRACL JUNB COX7A2 PNN TMEM165 HSPE1 NDUFV3 CAPZA2 NUDCD2 VCP TMEM160 NDUFV1 SAMSN1 DAZAP2 MRPS34 CCNE2 ATP5MC2 CSNK2A2 IST1 ISCU NDUFS7 UCP2 SF3A2 FLT3 NUDCD3 STIP1 PFDN5 G3BP1 SND1 PTPN12 DDX54 RPL5 TUBA1B PKM OGT R3HDM2 UNC50 PFDN1 H3C6 CUL3 TIA1 APEX1 DSTN SNRNP27 RNPS1 ERH PPIA PCGF5 RBBP6 MTDH YIPF4 TMCO1 DDX46 UBE2A CRIP1 MIF CD47 CNOT3 HDGF HMGB3 H2BC11 TBCA CMC1 ARHGDIA NMT1 DDX39B NIFK UQCRQ CHD6 LY6E SCAND1 HNRNPK RTN4 MT-CO3 MBD3 PNISR BCAP29 ACOT7 TECR LSM1 YWHAE PIGQ HHEX WDR45B H2AC15 EIF3E TRIM28 IFITM3 ACTB MPC1 FRAT2 BTF3 PSMC5 CITED2 CDC37 PET100 HSPA8 MRPS12 ARHGAP17 NDUFA11 FNBP4 BRD9 TRPM7 SRGN MATR3 ATP5MC1 SELENOW PPP4C RFX7 SELENOF FKBP8 UHRF2 NFE2L1 NSA2 OTULIN SMARCD1 UBE2N GFER TSFM RHEB SCD5 PPP1R35 ARF1 CDC42 U2AF2 MAZ OSBPL8 ATP5PO NUFIP2 UQCR10 TRA2A RSRP1 BAX RBM25 MYCT1 CCNL1 UBE3A HNRNPF RBPJ NDUFA3 IFITM1 BAG1 ZBTB1 PSMB6 ATP5MK VDAC2 TUBB4B NDUFB2 MRPL34 CCT7 AHSA1 CENPA COX6A1 ATP6V0B DDX21 SPTSSA EDF1 PSME1 SMDT1 UBN1 RPL6 LAMTOR4 PSMB9 PPT1 CHD2 GTF2H5 UBL4A AP2S1 RBM28 SET TMSB4X ANAPC13 TMEM59 SMIM14 CYB5A SLCO3A1 SRRT CMC2 MED30 ERGIC3 PPIB HSPH1 RPS26 PRELID1 CDC42EP3 LGALS9 COPS9 RPL12 PPIC MT-CO1 ANKRD10 XPC LMO2 CFDP1 ARPP19 MRPL28 ATP5ME NDUFC2 MCM3 CHURC1 TPX2 SARAF ALDOA KRCC1 DNAJB6 AAMP SUSD1 TIMM50 RAB8B PIK3R1 NDUFC1 PABPC1 ALYREF TMEM256 BTK TSPO PRTN3 LARS2 WASHC3 CDCA8 BRD2 GNB2 POLR2H ETHE1 PLEK MTCH1 LLPH CD9 LIMS1 RCN2 OSTF1 AP2A2 LY6S TXN HSPA5 LUC7L3 TUBB SRSF5 RPL3 ASAP1 NDUFA8 HSD17B10 CCT3 H1-3 MT-ATP8 EAPP H4C3 MCM7 DHX15 EEF1A1 ANGPT1 DHX36 WSB1 ANAPC11 LSM3 HLF RPS18 BIRC5 SERF2 PDCD6 RB1CC1 SYNCRIP DYNLL1 PSMA5 GPS2 MT-CO2 TCOF1 MCM5 EEF1B2 RAMAC PURA APRT PTS DYNLT2B RDX H4C4 RPL35 SMG6 TSPAN13 RBM3 LYN KRTCAP2 WDR70 SUMO2 SOD2 CD84 RPL10 NR1I4 SKP1 CBX1 SELENOK MYL10 CHD1 VAMP5 MYBBP1A DAD1 LGALS1 UQCRC1 SH3BGRL3 NEDD8 FIS1 RAB38 SEC61G RPSA NDUFB3 ITGA4 CDC42SE1 RANGAP1 PDIA4 PDCL3 RNF7 HNRNPM NME1 RPL37 RPL41 NDUFA12 DENND6A RSU1 NDUFA2 RNASEH2C EIF3K TIMM44 PPP1R11 ANKRD17 FAU FLNB RPS25 MRPS28 COX6B2 RPL4 HNRNPDL PAN3 HSCB ZNHIT1 RPL22L1 COX6B1 NAA10 STMN1 ARL6IP4 MRPS24 ARF5 SF3A1 TIMM13 CHORDC1 COXFA4 RPL36 CETN3 RBBP7 PIGP POLR2F TPM3 MRPL58 CCDC88A GTF3C6 R3HDM1 ENY2 SRP9 PRDX3 NUDT21 SUCLG2 SRSF2 DBI LUC7L2 DTX3L COMMD1 HNRNPH1 TSC22D4 PSMD4 SELL ARL2 EWSR1 TAP2 ERN1 POLR2I MRPL52 SEPTIN1 ATP6AP2 HMG20B NT5DC2 RARS1 CYRIB MSI2 MRTO4 OST4 ELK3 DDX1 EMC4 HMGN1 RBM22 MPO PYCR2 FXYD5 HNRNPA2B1 CSNK2A1 RAB8A HIGD1A MT-ND1 H2AJ GAPDH RPL29 PRMT1 JUND ROMO1 GTF2A2 ATP5MG RPL27 SEC62 MRPS18A CD52 SWT1 TEX10 CD48 S100A10 HMGB2 TMEM258 TIPIN RPL9 ATP5MC3 IRF2BP1 TTC14 COX7B CRELD2 PSMD13 TGFB1 UQCR11 ARF4 IRAK1 SLC25A4 SERINC3 STK26 HPRT1 CCT5 GNAS PSMB7 SYF2 SKIC8 RAP1A MGAT2 H2AC20 RPS7 FUS GATAD2A ATP5MF PHIP RPN1 NFE2L2 RFC3 CBX3 NUDC RPL7A PDCD11 EIF3M RPL17 HSPD1 CDK1 SDCBP GMFG NDUFS6 SLC38A1 MRPL12 BRD7 RBM38 MAGOH CDC26 RPS29 CKS2 DEK PFN1 COX8A UQCRC2 GPBP1 COPS6 RPS3 DNAJA1 RAN MYL12A H3-3A DDX24 FKBP4 GTF3A AIP HK2 MT-ND4L PSMG2 MRPL35

Column: 41467_2022_35700_MOESM6_ESM.xlsx-MPP3-gene
Caption: Supplementary Data 3
Genes (706): ZBTB20 H2AJ EDF1 TMEM160 DHX9 HSPA5 EIF3E ATP5MK AKIRIN2 DPM3 PTP4A2 PDCD11 HP CAB39 SRRT ITGA4 RAB8A COX7A2 TMEM97 SNRNP40 BRD2 GOT2 NDUFA12 RTF2 PLAAT3 IST1 NUDC RPL9 RPL22L1 RPS24 RBP1 RPL41 BCAP29 SLCO3A1 STUB1 AKR1A1 NIP7 INO80B TMSB4X CELF2 PFN1 UQCRC1 CD47 DSTN IFITM3 TMEM256 MATR3 PFDN2 CUTA HIGD1A MBNL1 GPS1 OST4 MPO FLNA ORC6 HMOX2 DDX46 CDC34 MRPS25 IVNS1ABP MRPS12 FUS QKI PRDX3 WDR89 PGLS FRAT2 NDUFA3 GAR1 UBE2N ARGLU1 IRF2BP1 CCT4 MT-CO3 RARS1 SELENOS TRPM7 NARS1 MTDH TMEM165 RSRP1 UQCR10 TUBB4B RPL5 ISCU TSPAN13 RPL29 MLEC SUMO2 UTP11 FXR1 BIRC2 HAUS8 RHEB APRT RPL7A CIRBP BRI3 RAB10 SUSD1 YWHAQ H2AC20 PET100 MRPL35 ATP5F1D RGS18 PSMB5 PURA EEF1B2 STRAP PHF14 UNC50 JUNB RAP1A RFC3 SLC6A6 CARD19 ELOC ARF1 NDUFC2 RCN2 GNAS SPI1 IRF2BP2 HSPH1 LY6E PSME1 ALDOA VPS13A GPS2 ATOX1 SET PHF5A SELENOW CDC42SE1 TCOF1 MCM6 MCM5 SH3BGRL3 MRPS28 IRF7 LYN MECOM SMG6 NAA20 GTF2A2 ELOB CHURC1 HIRIP3 EIF4A3 APEX1 AAMP TLE5 FLNB SMARCD1 PSMG2 PSMC3 CYB5A GAPDH TMBIM4 H1-4 CCT7 CETN3 MPC1 RAPGEF6 PNRC1 DNAJA1 PRSS57 DDX39B GCNT2 TTC14 HMGB3 PSMB6 GTF3C6 SKP1 BOLA2 SOX4 TMEM238 ARF4 ROMO1 RCC2 MSRB1 GLS CERS2 LMO4 LEPROTL1 SELENOK PIK3R1 RPS6 SRSF6 TUFM HNRNPK SPTSSA ARHGDIA SLC25A39 SCD5 EWSR1 RPL23A TOMM20 CCT5 GOLGA7 RFX7 ADGRG1 TKT UBB PFDN1 SLPI UPF3B DNMT1 ERBIN NDUFC1 CTSG YIPF4 UQCRC2 EIF4A2 MRPS21 CDC42 KRIT1 DAD1 CNOT3 RAB38 NDUFB3 MIA2 ERP29 NSA2 TMED2 LTB RPS18 MRPL58 S100A10 MRPL28 RFC4 NEDD8 RSL24D1 EEF1D NUDT21 RUVBL1 ATP11B GTF2H5 PARK7 SNX3 PTPN18 MYL10 RB1CC1 SNRPD2 ATP6V0B IFITM1 NUDCD2 NDUFS6 NDUFA7 SF3B1 ZNRF1 CMC1 LAMTOR4 SCAND1 ESF1 POLR1F ATP5ME YBX1 RDX PABPC1 CBFB SLC38A1 RPL14 MAML3 WDR70 CHD2 DCTN3 STK25 CUL3 SF3B6 SND1 ETHE1 R3HDM1 HNRNPA2B1 GALK1 MS4A3 HDLBP RRBP1 MGAT2 COX6B1 CCNE2 PPIA HK2 BRD1 CDC26 RPL23 IKZF2 DAPK3 PPIF LY6S UBL5 PKM GTPBP4 COPS6 NT5DC2 MAT2B CD48 CNBP NFKBIA PSMC5 HNRNPF NHP2 FKBP4 SMARCB1 OTULIN LUC7L3 UBE2D3 MRPS24 COPS9 GIMAP1 RNPS1 PEX3 PSMD13 LUC7L2 LSM8 COXFA4 PTEN PRMT1 TIMM50 FIS1 HMG20B TUBA1B RUNX2 CNTLN PPIB ATP5MC1 RAB8B PTPN6 TRA2A DEK NFE2L1 RPS26 CAPZB COX5B DYNLL1 PRPF38B METAP2 B2M STIP1 MRPS34 SAMSN1 TSPO HMGN1 NUFIP2 ARPP19 CTSZ HNRNPU PDIA4 MYBBP1A HNRNPA1 ARHGAP30 TIMM13 HPRT1 SHMT2 NDUFS7 ARF5 RAMAC ISYNA1 RPSA PIGP TAP2 DNAJB6 GNB2 HRAS WDR18 NMT1 NFE2L2 XPC MT-ND4 CPSF6 ARHGAP17 S100A6 ATP6V0E1 COX6A1 LGALS1 SNRNP27 BRD7 NDUFA13 SPNS2 ATP5MG MTCH1 AHSA1 YIF1B HCLS1 GIT2 CD34 YWHAE EXOSC3 SYNCRIP CMC2 ATP5MF HSPA8 RPS25 PKN2 KRTCAP2 UHRF2 MT-ND4L BTF3 SMDT1 SPINT2 RPL37 CDC42EP3 NDUFB2 HSP90B1 SRGN DDX21 POR PEX7 MTARC2 LIG1 HDGF HNRNPH1 FKBP1A PNN SF3A2 SNRPG TPT1 SNRPD3 UBE3A SLC38A2 G3BP1 PSMD4 POLR2J EEF1E1 NDUFAF2 PIM1 TOP2A NUDCD3 MIF CDC37 CFDP1 SDCBP COX8A PSMB2 SMIM14 RPS23 CRIP1 UBN2 HINT1 CITED2 NDUFA11 AP2S1 NDUFA5 PSMB9 HDGFL3 HNRNPR TMEM147 SLC25A4 PFDN5 MSI2 ACTG1 ANAPC11 CDCA8 TP53 ATP5PO DAPP1 TPM3 PPP1R35 HNRNPD POLR2F GOLM2 LIMS1 PLGRKT PDCD6 SERBP1 TUT4 TAX1BP1 RBBP7 IFITM2 RBPJ UQCRQ ETFB ATP5MC2 H3-3A LAMTOR3 PIGQ RPL8 RBM38 BAZ2B CNOT6L NOP58 CCDC88A NAA38 MCM7 RPS21 EAPP NAA50 OSBPL8 RPS27 STMN1 HMGB2 RBBP6 MRPL52 TYROBP SEPTIN6 RPL6 CHD9 PCGF5 SERF2 SLC25A5 SSBP4 CENPM PTS BCAS2 ATF7IP TIMM44 WASHC3 ST13 TSC22D4 MYCT1 ATP5MC3 RPL38 RNASEH2C UHRF1 RALY NELFE MT-CO1 PNISR PUM2 CBX1 ASF1A RBM22 VASP DDX41 H3C6 MRPS18A ANAPC13 NR1I4 RPL12 FAU NDUFV1 DAZAP2 NDUFB7 TIPIN EXOSC5 B9D2 PGLYRP1 PSMA5 TUBB CRELD2 RPS28 TXLNA SEC61G DDX6 PPP1R15A ASH1L LARS2 CYBA ANGPT1 DYNC1I2 UBE2E1 RPGRIP1 EBNA1BP2 SARAF ZNHIT1 EIF3M TSC22D3 RPS7 RTN4 HNRNPA0 LMO2 CDK2AP2 SRM PRDX5 SLC25A3 DDX1 ELOF1 RHOG MT-ATP6 MT-ND1 ZCCHC9 RPL18A TM9SF2 DNAJC2 MYL12A SWT1 MRPL30 RPS19BP1 PHIP PRTN3 RPL3 NUCB2 UBE2G1 CXXC5 UBE2Q2 RBM25 CD52 H2AC8 HLF DCUN1D1 EEF1A1 ZFP36L2 SERINC3 HNRNPM ANKRD12 HSCB WDR43 CCNL1 H1-5 DHX15 TMEM59 CD9 MEIS1 CCT8 RPL35 ACTB DTX3L GPR171 IGF1R TGFB1 EID1 CUX1 CHD6 TSFM ALYREF SKIC8 RPL37A AIMP1 KRCC1 RPL17 ITM2B PDAP1 CYCS SEPTIN1 RBM28 ERN1 TMCO1 VDAC2 SREK1 UBE2M AP2A2 RPL13 SYF2 PABPN1 U2AF2 BAG1 SRP9 TECR SELENOF MRPL12 GPBP1 ELANE ARL6IP4 BRD9 MCM3 BMS1 TMEM258 RSF1 POLR2H DBI ANKRD10 SMN1 RPL4 DENND6A PPP4C FLT3 RPN1 SOD2 RPS3 JUND PDCD5 BOD1L1 CHD1 PIN1 EIF3K H4C4 AP2B1 OGT UQCR11 ELAVL1 ANXA2 ATP6V1E1 PLAC8 TXN TIA1 PUF60 HNRNPDL PRELID1 TUBA4A ATRX METRN ANKRD11 TAF1D RPS29 DNM1L VAV3 WAPL FNBP4 ATP5F1E NDUFV3 COX7B MT-ATP8 CRLF3 RPL36 PDCD4 VCP GATAD2A POLR2I MT-CO2 WSB1 COX16 RBM3 NDUFA2 RPL10
